Source: Rummagene, which extracts columns of genes from supplementary tables. Genes are given as human symbols even where the study used another organism, and not in the table's order.

Genes (30): CD68 CD36 MAF CCR7 CCL19 MMP14 HS3ST1 OASL HSD11B1 FN1 BIRC3 CSF1 CXCL3 CXCL1 LIPA MRC1 BCL2A1 IDO1 IL6 PTX3 SPP1 MS4A4A MSR1 CX3CR1 EDN1 CD163 MT-CO2 FGL2 CCL20 CCR2
Column: bcr3215-S1.PDF-0-Gene_Symbol
Caption: performed via treatment with 20 ng/ml of IFNγ and LPS or 50 ng/ml of CSF-**1**  Additional file 1Supplementary Table 1. Quantitative real time (qRT)-PCR analysis of IFN/lipopolysaccharide (LPS) vs. colony-stimulating factor (CSF)-1 treatment on genes associated with macrophage differentiation  Click here for file

Paper: PMC3446360
